Paper: PMC10126429
Source: Rummagene, which extracts columns of genes from supplementary tables. Genes are given as human symbols even where the study used another organism, and not in the table's order.

Column: Data_Sheet_1.docx-1-Orthologous_genes
Caption: its conserved regions, was well-matched with those of its homologous proteins in S. cerevisiae (**Supplementary Figure S1**)  Click here for additional data file
Genes (16): CNIH1 LMAN1 LMAN1L LMAN2 LMAN2L SURF4 TEX261 TMED1 TMED10 TMED2 TMED3 TMED4 TMED5 TMED6 TMED7 TMED9
